Paper: PMC8143797 (part 3 of 3)
Source: Rummagene, which extracts columns of genes from supplementary tables. Genes are given as human symbols even where the study used another organism, and not in the table's order.

Column: elife-62857-fig4-data2.xlsx-TAZ-CAMTA1_ChIP_RNAseq_merged-ENSEMBL
Genes (200): RCAN1, BCAR3, CALD1, HDAC7, ARHGAP29, SWAP70, FLNA, MAFK, TNFRSF12A, BCL2L1, SEMA3B, PLK2, ROCK2, AHNAK, CGNL1, C8orf58, ZNF185, FSCN1, RAPGEF1, WTIP, PIEZO2, CRIM1, BASP1, TAX1BP3, EBNA1BP2, MYL12B, SCRN1, GALNT10, FOSL2, VSTM2L, MYO1C, ANKLE1, KIF23, GLI3, ALDH3B1, DRD2, ACTBL2, PTPN21, NXNL2, QKI, AMOTL1, LRP6, HSBP1L1, SYNJ2, PDCD1LG2, MAP4K4, MYH9, PKNOX2, COL6A3, TGFBR3, PTPN14, SPTAN1, EDNRB, RFK, FRMD3, MBNL2, ARHGEF10, SLC66A3, ADAM9, SBSPON, ITGB2, LATS2, MYOF, PTCH1, MAFF, USP43, CORO2A, SORL1, HOXA1, MGME1, WHAMM, CFLAR, BICDL1, FZD7, ADAMTS12, MAP3K1, STOM, TRNP1, SERTAD2, TXNRD1, RNF145, AFAP1, C11orf96, SAMD4A, PICALM, PLXNB2, MYADM, KRT80, TPM1, NXN, PLXNA4, PRKAG2, EID2, DAG1, RFTN1, PHACTR4, CRADD, PIM1, LDLRAD3, CNN2, FOXD2, PKP4, CAV1, COL1A1, SEC22B, PEAK1, DENND3, PHACTR2, DAB2, RPL22L1, TGFBI, KCTD11, OSMR, CXADR, AOPEP, COL5A1, SYDE2, ARHGAP23, KRT8, EPHA2, COL26A1, KRT18, EGFR, SPRY2, METRNL, PEAR1, EHD2, MSRB3, ADAM10, ADAMTS15, PIP5K1A, SLFN12, CAVIN1, LLGL2, MYLK3, BIRC3, GADD45B, REPIN1, KCNQ2, SPTBN1, COL12A1, RALY, TEAD1, MYO10, CPA1, TUBB6, KIRREL1, SYDE1, PARVA, LIN28A, RASGRF1, TRIM67, NUAK1, DUSP5, SHC1, HEG1, RNF41, ANGPT2, TRIP10, CDH3, SKA2, RHBDF1, PPP1R12B, NAV2, DAPK1, PWWP2A, MATN3, CCN1, AJUBA, NUDCD2, WNT5B, GOLPH3, SH3BP4, GLI2, CPA4, RPL26, LIMS2, KANK1, RANGAP1, ITGA1, MOK, YAP1, GPX8, CCN2, FLNB, CREB3L1, CYP24A1, SLC17A5, PDP2, ADGRA2, RRAS2, OCLN, CSF1, MRPS23, CLU, AMOTL2, CAV2, FRMD4A, SYNPO, S100A10

Column: elife-62857-fig4-data2.xlsx-TAZ-CAMTA1_ChIP_RNAseq_merged-Gene
Genes (199): COL6A3, SLC17A5, KIF23, RALY, MYADM, ARHGEF10, AJUBA, WNT5B, EGFR, RFK, GLI3, MYO10, EBNA1BP2, EDNRB, BIRC3, MYL12B, CFLAR, RASGRF1, SHC1, C11orf96, BASP1, CRIM1, YAP1, PKNOX2, PDCD1LG2, CCN2, EPHA2, ADAM10, SH3BP4, TXNRD1, HEG1, MYOF, RCAN1, FZD7, MYLK3, LATS2, NXNL2, LRP6, CXADR, AMOTL2, RANGAP1, SLFN12, LIN28A, PLXNA4, PARVA, DUSP5, HSBP1L1, COL26A1, TPM1, NXN, MAFK, HDAC7, SERTAD2, SKA2, EID2, RFTN1, SCRN1, DAPK1, ARHGAP23, CAVIN1, ARHGAP29, DAB2, PRKAG2, RPL22L1, PTPN14, PEAK1, GPX8, COL12A1, FLNA, STOM, SYNPO, SPTBN1, KIRREL1, CREB3L1, ROCK2, PDP2, REPIN1, QKI, PLK2, FLNB, MGME1, COL5A1, BICDL1, SORL1, PICALM, FSCN1, KANK1, PEAR1, NAV2, MAFF, WHAMM, GLI2, RNF145, SWAP70, FOXD2, KRT80, FRMD4A, TRNP1, PIP5K1A, CCN1, MSRB3, VSTM2L, CRADD, AOPEP, GALNT10, PIM1, CNN2, MATN3, NUAK1, ACTBL2, COL1A1, USP43, AHNAK, S100A10, AMOTL1, RRAS2, C8orf58, SPRY2, CLU, RNF41, TGFBI, ADAM9, TUBB6, FOSL2, GOLPH3, CALD1, SLC66A3, ADAMTS12, PTCH1, KRT18, KRT8, MAP3K1, CGNL1, MYO1C, SPTAN1, LDLRAD3, OCLN, FRMD3, PLXNB2, KCTD11, SYDE1, MBNL2, DAG1, ALDH3B1, PKP4, PHACTR2, CSF1, NUDCD2, GADD45B, CAV1, ZNF185, SYDE2, CPA1, PPP1R12B, ADGRA2, TNFRSF12A, CAV2, BCL2L1, ANKLE1, HOXA1, CDH3, TRIP10, PWWP2A, KCNQ2, SEMA3B, MAP4K4, ADAMTS15, SBSPON, ITGB2, EHD2, CPA4, TEAD1, TAX1BP3, CYP24A1, SAMD4A, PIEZO2, SYNJ2, OSMR, RPL26, MOK, METRNL, ANGPT2, MYH9, BCAR3, LIMS2, TRIM67, PHACTR4, SEC22B, DRD2, LLGL2, CORO2A, WTIP, DENND3, ITGA1, TGFBR3, RAPGEF1, RHBDF1, AFAP1, MRPS23

Column: elife-62857-fig4-data2.xlsx-CAMTA1_ChIP_RNAseq_merged-ENSEMBL; elife-62857-fig4-data2.xlsx-CAMTA1_ChIP_RNAseq_merged-Gene
Genes (39): PARN, CTSZ, DYNC1H1, KLC2, CDS1, SCN4B, ANXA6, CDK5R2, CCNDBP1, CAMTA1, TUBB3, IDS, RALGPS1, MLST8, MOAP1, CALM1, VGF, MYH10, SPTAN1, PNMA1, MAP2K4, VAMP1, SNRPN, MAGEE1, ATP13A2, FOXK1, DDX24, CAST, MAP1B, CNTNAP1, RARRES1, MC1R, USP22, CAMKMT, GZF1, PPARGC1B, MAP1A, ASPHD1, CORO2B
